Paper: PMC7198550
Source: Rummagene, which extracts columns of genes from supplementary tables. Genes are given as human symbols even where the study used another organism, and not in the table's order.

Column: 41598_2020_Article_64493.nxml--Gene
Caption: used COLOC to test shared causal SNPs between BMI and diabetes. We first included 1**2**  Evidence for a shared causal SNP or two distinct causal SNPs between BMI and diabetes shown in five regionsTFAP2BTCF7L2FTOZC3H4ETV51.03 × 10−4
Genes (5): ETV5, FTO, TCF7L2, TFAP2B, ZC3H4
